Gene lists read by software from the paper's tables and supplementary files (Rummagene). Names were converted to human gene symbols, whatever the organism studied; row order is not kept.

Genes (194): ELF3, PROX1, EPHB2, CSNK2A1, EIF4E, CD28, IL24, BLACAT1, THBD, ZDBF2, FABP3, NR0B2, ADH1B, HSPG2, ENO1, FAP, PTPN13, CUL3, ARID1A, TARDBP, WNT4, KCNH1, MAP3K6, SDHB, HDAC1, XRCC5, IKBKE, FUCA1, CDC25B, TNFRSF8, STMN1, TLR5, IGFBP5, MAPK10, CFLAR, H3-3A, ESRRG, ABCB11, ADH1C, ANO7, MTOR, PRDM2, TTN, REN, FZD5, CYP27A1, KDM5B, UBE2T, BMPR2, MAP3K20, RUNX3, CDA, RBBP4, AGT, CXCR1, MFN2, TRPM8, TMEFF2, EPHX1, SLC45A3, LGR6, UGT1A7, PDCD1, URB2, CXCR2, GNB1, PER2, NFKB1, TP53BP2, CASP9, KDM1A, ACVR1, KISS1, CD46, TNFRSF1B, IGFBP2, TFPI, ABRAXAS1, PLA2G2A, PIGR, HSD11B1, CHI3L1, HSPD1, AFF1, NRP2, PSEN2, GPC1, CASP10, TGFB2, SMARCAL1, SLC39A10, PIK3CD, IDH1, IL10, CDCA7, TNFRSF9, CST3, NTPCR, CTLA4, DES, BMP2, MDM4, EIF2D, NPPA, FN1, CDC42, SLC11A1, CASP8, CREB1, ATF3, FRZB, PTPN14, IBSP, PRNP, KIF1B, ATF2, STAT1, COL4A3, PRKCZ, PAX7, SATB2, LBR, GNRH2, ITGA6, MAD2L2, SPP1, IRS1, TP73, WASF2, DYNC1I2, UGT1A1, CR1, SPEN, BARD1, DPP4, LAMB3, SAG, ENAH, MTHFR, PARP1, PCNA, FZD7, ALPL, LEF1, AVP, PRDM16, CAPN9, CCL20, EPRS1, PDPN, EPHA2, RASSF5, ITGAV, NFE2L2, MTTP, TNNT2, COL3A1, PLCB1, LCK, E2F2, HPSE, OLA1, SNCA, RAPH1, RPL11, SFN, SEC23B, HJURP, WNT9A, NAP1L5, PAX3, TET2, SPRTN, EPHA4, PTPRU, CR2, SF3B1, INHA, WNT6, PMS1, ERBB4, PTPRC, ABCG2, HOXD13, CAMTA1, JAG1, STAT4, MYOG, DVL1, WNT10A, HDAC4, ALPP, CD34, WNT3A
Column: Table_3.xlsx-Supplementary_Table_3-Unnamed_4
Caption: Methods. The 229 genes with the highest scores (top 10% cut-off; score > 6; **Supplementary Table 3**)  Click here for additional data file

Paper: PMC8692715
